Source: Rummagene, which extracts columns of genes from supplementary tables. Genes are given as human symbols even where the study used another organism, and not in the table's order.

Genes (938): RAVER1 RXRA KLF3 RLF CCT2 RYBP TMSB10 GLRX3 PIAS2 BCL3 RBM4 MTREX FANCA MAGED1 MLF2 ALG13 NUP155 SMC4 LUC7L BLM THUMPD1 SMU1 KIN PATZ1 AHSA1 LAS1L NMRAL1 VIM AHCY TERF1 TAGLN2 L1TD1 H1-1 SRSF5 DPPA4 SPDL1 POLR1B BAZ2B PCNP DDX5 HSPA8 SSU72 DPPA2 ECT2 TRMT6 HSPA4 DDX1 CS SPAG7 SMARCAD1 PAICS RRS1 ZMYM6 DDX18 ELAVL1 SPIN1 EEF1A1 CUL2 PPP1CB TBCB DNTTIP2 NR2F6 SMS CLTC CDK7 BCKDHA EPHX2 CHMP1A TFEB KAT6B PGK1 FIGNL1 TGIF1 U2AF2 CHAF1B CBFB DHX37 RBM26 NOSIP WDTC1 FOXJ3 NPM1 RBM19 PSMC2 PDCD5 PTPN2 RBM17 JADE1 GNL3 NCOA1 KIF4A RFC2 MATR3 RIF1 PCCA PHF14 CALM1 CIT API5 CSTF3 TET1 HSPH1 EIF1AX PHIP ZNF687 DMRT1 MYEF2 SLU7 UBB STAG1 KARS1 ESRRB DNTT OLA1 C1orf35 CENPF CDK9 FUS NANOG TCF7L1 LDHA H2BC14 ABCF1 TET2 PSPC1 DNMT3L ARIH2 TIMELESS CENPC VCL DYNC2H1 PEBP1 CDT1 PRDM2 SOX13 INTS1 CYB5D2 SNRNP200 POLR2B MORC1 TDP2 KANSL1 TRRAP CWC15 CBFA2T2 IMPA1 DUT MSANTD4 FKBP6 REXO2 SYNE2 RPS15A MITF EIF3I YBX1 ISY1 PSMD12 KIF23 RBBP6 RBX1 DHX15 EHMT2 ACTL6A XRN2 RACGAP1 TIAL1 PPAN RARS1 NUP205 LENG8 ACTR2 SMARCB1 KDM3B KDM4B RNF2 HNRNPH1 UBP1 UTP18 FLNB JARID2 HERC4 DNAJA2 PPP2R1A PRDX1 ATR EEF2 APOE PPP1R8 EIF4A3 RPL8 SUZ12 RNF20 CACYBP ANP32E MCM5 TCP1 ZNF280C RPL18 SF3B3 SF3B1 ARID2 PTPN6 FBXO15 EP300 KDM1B DARS1 MTA3 DDX21 ZBTB34 FDPS NCBP1 MCM6 ZMYM3 KDM2A FTSJ3 EIF2S2 EED ORC5 KLF5 FYN MNAT1 ZNF827 RPL28 FUBP1 H1-6 SALL1 CCNH TOP1 GTF3C1 TUBB4B AHSG TCEA3 CHMP2A TOP2B PRRC2B DNAJC9 TBL1X EPRS1 MORC3 SYK BRD7 BRD3 RFC3 ZNF771 HES1 URB1 NOP58 CTNNB1 GPX4 ATF2 GATAD2A RPS13 WIZ EIF4H ORC4 ERF PAK1IP1 JMJD1C PHF3 RCOR2 TNRC18 NOP56 UBTF GRB2 MDN1 RCC2 TWF1 UHRF1 SUPT16H DDX42 PCBP2 SUGP1 GTF2E1 LARP7 PNN OGT PHB2 LYAR HNRNPA1 NACC1 SCAF11 SPG11 PPWD1 UTP20 CBX1 SAE1 PIN4 ALKBH2 CCT4 DIS3 BPTF ARF4 TF DCAF7 HSPA5 TUBB2B KDM3A ZBTB10 YY1 TLE1 TLE3 SGO2 CSDE1 ACTN1 PLAA BCOR BCCIP EIF3J PDCD11 ETF1 HOXB13 PPP1CA LACTB2 HDGF PCNA HP1BP3 TNPO1 MYH9 MDH1 TCF12 CAD H2AZ2 MOV10 TRMT2A ZNF18 GSTP1 DYNLRB1 ATP6V1G1 KHDC4 PA2G4 RBM14 DMAP1 KDM1A INTS4 BRD1 CDK1 MAGOH AARS1 LARP4 ZRANB2 ATXN10 SDHA PRPF6 ATF7IP2 BUB3 XPO5 DSP RTF1 SMARCE1 ATXN3 DDX3X ANXA2 HNRNPAB EIF4A1 CDC73 FBRSL1 SRSF7 RCL1 KLF8 MSTO1 YWHAG PUS7 DDB1 ZNF622 GTF2F1 XPO1 CENPA EIF5A CHMP5 CCT8 POGZ SRSF2 SOHLH2 JUP BEND3 UTP6 H1-4 DDX27 MGA CKAP5 POLA1 TPR IDH2 CCT5 MTBP SNU13 KIF22 PTMA CPNE1 NLE1 CPSF7 ZNF276 ZNF48 CENPQ SETD1A PHF8 POLR2H HNRNPUL1 CCT3 NXF1 MAPRE1 HADHA SFPQ TXN CEP55 ZKSCAN3 DKC1 ZNF292 UBE2M ANP32A GTF3C3 RPL14 RPSA GSDMA NACA EXOSC10 TUBA1C PTBP1 HNRNPUL2 ZNF592 CAPZA1 SLTM HACD2 ZFP42 KHSRP URB2 CDK2 DDX46 SMC1A CSE1L ARID3B MRTO4 WDR70 DHX16 EIF3G INCENP CASP3 ZMYND8 SRSF1 INTS14 NSD1 DEK PCID2 CKB SRRT KIF20B ADAT2 PRPF19 HNRNPL SMC2 H1-3 TCF20 LMNB2 HSPA9 GATAD2B HMGB2 PHGDH ATAD3A SATB1 THOC7 INTS7 HEATR1 MCM2 ATP5F1A MCM3 EXOSC4 SNRPA H3-3A YARS1 BRD4 THRAP3 NAT10 RAD50 RPS20 SUMO3 POU5F1 RSU1 CLIP2 EIF3D CFDP1 TAF6L PDIA6 ANXA11 GDI2 HAT1 SALL4 CDC37 GTF2IRD1 ATP5F1B CBX5 PCGF6 MCM4 ZSWIM1 PITPNB TRIM28 CHMP4B CFL1 XRCC1 TRPS1 CCT6A KPNA2 GINS1 INTS12 ATAD2 TCF3 ANAPC5 SERBP1 NONO SNRPF MCM7 LUC7L2 SNX5 RACK1 PBX2 SARNP MYL12B BOLA2 SMCHD1 ACTBL2 DNAJB1 ETV6 KLF4 SIN3A HNRNPF TKT EFTUD2 CAT SRRM1 BAZ1B HNRNPC VAX2 KAT8 CUL4B RRP1 EP400 MSH6 RPS3 MACROH2A1 KDM6A DSTN MBTD1 NUDT4 CHD6 SHPRH FKBP4 CBX7 ARHGAP25 FXR1 NKAP TUFM GNL3L CGGBP1 GTF2I SMARCD3 FRG1 PARK7 LUC7L3 SETX NMD3 TLE4 BLOC1S2 TBL1XR1 TCEA1 RBM10 FSCN1 CSNK2A1 TERF2 TMPO RAN PSIP1 CTDSPL2 CHEK1 PPIL1 HSPD1 EHMT1 CHD2 UGDH TLK2 TBX3 BRD2 ZMYM4 PSMC3IP TAF5 CENPO CTBP2 CHD4 SUPT5H BEND4 RPL12 EEF1G ENO1 ZNF512 NUSAP1 MED31 MTPN SF3B4 RPS18 SRSF6 WDR43 PARP1 CDYL2 CUL5 SMARCA5 CMAS AKAP8 RPS9 EIF2S1 USP48 RMI1 CTNNBL1 PPAT SBNO1 PPIA DNAJC17 APEX1 RPS4X LIN9 CTBP1 TARDBP TPX2 RPA1 POP1 KIF2C ZC3H14 ZNF513 AURKB ORC2 LRPPRC FBL REST CECR2 ATP1A1 DNAJC7 SAP130 ACACA RALY RANBP2 PRPF40A NOP14 SART1 TGM1 PRPF4 GLI2 ZNF654 MORF4L1 PRPF3 NUP160 HHEX AKAP8L FKBP1A EZH2 PHB1 SET NUP93 RANBP3 SCML2 ASNS SF1 NCOR1 RPS28 IGF2BP1 RAD21 POLR2A RPL4 ECHS1 PSMA4 PKM HELLS ILF3 WDHD1 GTF3C2 HSPB1 EPC2 PFKP RBM15 SMARCA4 CRNKL1 SNRPE NSUN2 PPARD CSNK1E SLC25A5 STMN1 RBM22 HNRNPA2B1 UBE2L3 ALDOA ANXA7 POLD1 NUP50 SRSF4 UBE2V2 ORC1 PMS1 DHX35 FARSB NUMA1 LIG1 WDR5 RPL22 PRMT1 EIF2A DNAJA1 TONSL MTA2 DDX56 LBR PDS5A AHDC1 KIF20A KAT7 RERE IDH1 MYBL2 STAT3 CHD7 MED24 TFAP2C CTNNA1 RBBP7 USP7 CTSD CDCA8 VARS1 ACTB HARS2 PKP1 TRIM33 MTHFD1 SMC6 MSH2 FAM50A NCOA3 CREBBP IGF2BP3 NCOR2 EWSR1 GLUL DNAJB6 MAP2K7 RBM39 RCC1 RPL27 SNRPD3 PPIL2 GMPS NUDC EBNA1BP2 RNH1 PSMA1 ODF2 SUMO1 HNRNPU RUVBL2 RBBP5 SMC3 KDM5B LIG3 MTF2 VIRMA RSL1D1 HSP90AA1 TCF4 EMC8 KDM6B H1-2 PCCB TLK1 SMARCD1 SNW1 RPS11 DHX38 QTRT1 BCLAF1 WDR18 RPS21 S100A14 HNRNPLL ATN1 MKI67 DNMT1 MYBBP1A PBRM1 RBBP4 H4C14 RPL13A EMSY HSPA1A KIF2A EOMES PRDM14 TFCP2L1 QKI ACAD11 NR0B1 GLYR1 HINT1 COPA MCCC1 ATP6V1H IMMT NRIP1 LMNA NR5A2 COBL CBX3 SSBP1 KMT2C PES1 CCT7 PCBP1 MAPK1 PPM1G TOP2A IGF2BP2 HNRNPD TRERF1 RNF40 SSB SMC5 MED16 TASOR RPS10 CENPP DDX23 NOL4 IARS1 TSLIG3B TAF8 PAXIP1 PFAS ZSWIM3 EIF3A CHD1 PFN1 MED23 PGD SMARCD2 MCCC2 HSD17B4 HNRNPH3 DRG1 CYFIP1 NOLC1 RUVBL1 MIER1 PIAS4 DDX19A ASH2L IMPDH2 ZMIZ1 SUB1 TLN1 ZNF518B ANLN ARID1A EBF1 RPL15 SMARCC1 HDAC2 PMM1 HNRNPM TOMM34 LMNB1 NIPBL ZMYM2 LRWD1 TRIM24 TCF7L2 GAPDH YWHAE SMNDC1 RPL26 BAZ1A XAB2 RXRB VRK1 CHAMP1 WAPL HSP90AB1 NAA38 WRNIP1 GOT2 RRP12 PRPF8 HMGCS1 PAF1 CAND1 DHX9 SLC25A4 MECP2 DDX39B UBA1 STOML2 NUCLEOLIN SOX2 RSF1 GTF3C4 AIMP1 SSRP1 TCOF1 DNAJC8 MAT2A KMT2B NVL CDC40 THOC6 ARID3A PSAT1 PRIM2 GLUD1 ATRX BAZ2A ADNP TXNL1 ZFHX3 MBIP RNMT DYNLL1 GTF2H2 HNRNPDL TRIP12 UTP14A ETV1 NCOA2 ZNF638 SPOP DDX11 RBPMS DDX17 RPN2 TSR1 ACLY H1-5 ARID5B LDHB NAA15 TJP2
Column: mmc2.xlsx-A_ChIP-SICAP-Unnamed_2
Caption: in comparison to the negative control (Nanog/noAB >2-fold in both replicates; Figure S2 and **Table S1**)  Table S1. Comparing SICAP, ChIP-MS, RIME, and Full Proteome Mass Spectrometry, Related to Figures 2 and S2

Genes (1389): AAAS NIFK TCEA2 RPS3 RRP7A PSMB4 PIN4 RAB10 NMT1 ORC4 SMARCB1 DDX24 SRSF9 ZFP57 RAB5A RPL14 G3BP1 ZNF638 CDK7 ATP5PO TKT FKBP4 FLNB ADPRH EBNA1BP2 PSMA4 PTPN2 ZNF48 SLC27A4 UBE3A NUP133 SOHLH2 PSPC1 MRPS26 PELP1 RPF2 PRRC2A DMRT1 CD96 DIMT1 SNW1 CPSF1 DNPEP CSTF3 PLK1 DDX56 SLC25A11 CDC20 KIF2A MKI67 DCUN1D5 YBX1 ATP6V1A SRFBP1 GOT1 RCL1 QKI HMGB2 RNF40 UBE2M TCF4 DDX42 ADRM1 BYSL NARS1 MTA3 ZFPM1 DHX33 EP400 FARSB TFAP2A MCM4 CREBBP COXFA4 MTCL1 RFC1 SET SEH1L FBRS H2AZ2 PDIA4 PUM1 HNRNPA3 NSF RPL26 AKR1A1 H1-5 EWSR1 AP3B1 PSIP1 FUBP1 TLE5 NDC1 UPF1 KATNAL1 TBCB NCLN NR5A2 LARP1 SATB2 MRPS21 PDAP1 GFM1 VCP UPF3B DDX47 PDIA3 SMYD5 AGFG1 SF3B6 NUP58 IMPA1 PCNA NAA15 DYNC1LI1 NUDC RYBP RRP9 AHCTF1 PRIM2 THOC1 EDC3 POLR2C SSB NCOA3 SDAD1 PML SAE1 ADNP ATP2A2 ACTB POP1 ETV3 RPL7L1 MRPS9 KIF23 DBNL FCF1 PSMA3 DKC1 SCCPDH MTCH1 PPP1CA KIF4A RPN2 USP37 BOP1 PDHB CSNK1A1 CD2BP2 CUL2 CFL1 NUDT5 CCT3 RRS1 CDK1 PRPF3 RSL1D1 DNAJB1 CPSF7 DDX1 PIN1 SP2 RPL7 ARHGAP21 NUP155 SAP30BP TUBB4B SUMO1 PSMD2 TUBB TARS1 ZNF593 SRSF10 EIF3A NONO CCT4 PARP1 RANBP2 PPIG NDUFA13 VIM SPECC1 PRDX2 RRP12 TIMM23 COPS7A CTNNA1 DDX41 BCLAF1 NLN MATR3 SRPRB SND1 MACROH2A2 GCDH LAP3 FXR1 SUPT16H TEX10 RPF1 MRPS30 EEF1G ZCCHC8 NSA2 CCDC124 PAK1IP1 JADE1 SENP1 SF3B5 EHMT2 ACADM ATP13A1 CFDP1 NUBP2 NDUFA9 ATP5MF POLB SF3B2 ZNF830 FADS1 PYCR1 CDK9 DDX49 RFC5 IDH3A LRRIQ1 SNU13 VPS26A GART CNOT1 THUMPD1 YES1 FRG1 MPG PPP2R5C ATP5ME UHRF1 DNASE1L2 RAC1 ARMC8 ZBTB39 HSPD1 H1-2 POLE HSP90AB1 UTP25 PRMT1 PIAS3 CHAF1B ESRRB HSD17B10 PLEKHF2 RPS13 TFE3 VARS1 MRPS31 PAXIP1 DARS1 RPL38 UPF2 TET1 TLE3 RPS5 AFG3L2 NSD1 POU5F1 PCBP1 RAD54L2 PYM1 PSMA2 UBAP2 VDAC3 WDHD1 PAK4 EXOSC9 CCT8 PGK1 CASC3 ORC6 ZNF219 H1-10 SNRPE NOMO1 PTBP1 NOLC1 H1-4 AIFM1 KDM3A INTS11 MAP1S SEC23A PUF60 CSNK2B PLCB3 NUP214 PPIB UTP3 RXRB NUP88 PYCR3 AHCY NOSIP DDX18 LSM2 PSMC2 KPNB1 SSRP1 TCF7L1 HMGB3 FKBP5 CCT7 RPL10A STIP1 EEF1D RPS20 RAB1B KDM1B ATXN2L H4C14 UCK1 LBR SRP19 SAFB HTR7 COPS3 HNRNPAB CTNNBL1 MYL12B WDR76 TUBG1 SAR1A TAMALIN HERC4 CEBPZ RBPJ HSPA4 RUVBL1 REXO2 EMD RPS10 UBE2S TANC2 MYL6 ANLN RPL21 YWHAE GRHPR ZNF518B SSR3 SPIN1 UTP14A COPG1 COLGALT1 SALL1 NAPA PPIL4 FAM120A EDF1 FKBP3 QDPR CDC5L NDUFA2 CAD NAT10 POLD2 CBX5 LRRC8D NOB1 MAT2A THAP4 SMC2 UBXN1 RPS26 IQGAP1 NPM3 LARS1 OLA1 SLC25A4 RBM17 BCAP31 PHIP SART1 EHMT1 ACADS H2AC12 GLDC TLN1 TRERF1 STRBP GSR RPS15A DDX39B YWHAG EIF6 XRCC1 CHD4 RBM19 ETFB ASH2L EIF3L IMP3 POLR2A SNRPD1 RAB7A PMPCA FTSJ3 DNMT1 ACTL6A VPS4A DDB1 CTNNB1 CARM1 NDUFS1 TRRAP SON RRBP1 TFRC MRPL15 TRA2A TRMT112 RRP1 SRRM1 FSCN1 RRM2 YWHAZ TOMM20 MCM7 ETF1 RPL35 HNRNPL THRAP3 SF3A2 RNMT TRIM28 MORF4L1 PIP4K2B ARHGEF2 TXNRD1 CDC23 SNAPC1 SLC2A3 CDV3 RPS14 LRWD1 MORC3 RAD51 ZC3H18 EIF4A1 DDX23 ABCF2 BHMT2 LUC7L3 RFC3 ZNF292 UTP6 ORC2 DUS3L TMPO CORO1B NIPSNAP1 ARID3B NDUFS7 TRIM41 TPX2 PRPF6 ZFR COPB2 TIMELESS IPO8 TSLIG3B SFXN1 PRDX1 MED16 IGF2BP2 SMARCD1 PDS5A GSTP1 ATP1B1 RNPS1 SCO1 KLF5 CSNK1E ACAT1 PRPF8 MPHOSPH10 ATP5PB G3BP2 STAU1 PDLIM5 DDX46 PCBP2 SMPD4 CSNK2A2 TRA2B PATZ1 NOP58 TIA1 TBL2 USP39 RBBP5 H2AX WBP11 RAB14 RPL18 AMACR GPATCH4 TASOR SUPT6H TNRC18 PCNP EMC2 NUP98 TUBB6 CSNK1D PHF23 RSL24D1 DYNC1H1 MACF1 H1-6 PDCD2 DNAJA1 TOP2B NOL8 JARID2 ECI1 ACTR2 RPL31 DNAJA2 CFAP20 UBE2N RRAS2 RPL4 EP300 RREB1 HNRNPD STRAP LONP1 SRP72 SALL4 ATP6V1B2 RRP1B COBL NCOR1 SUCLG2 EIF4G1 YME1L1 SCP2 MCM6 NAA25 SHMT2 FLNA LSM12 USP36 ERLIN2 DDX17 EPRS1 HNRNPF RPL32 TAF4 KNOP1 CSRP2 RBMXL2 OCIAD1 WIZ SEC22B WDR70 EIF2S2 RBMXL1 SRSF6 PPP1CC DDX39A U2AF2 CTNND1 RPS21 EIF3I GTPBP1 NSD2 API5 SRSF3 PGAM5 DIS3 AURKA EML4 AP2M1 SFPQ RAB5B LMNB1 PPM1G RPS4X DNM2 RPUSD4 URB2 NUP35 RBPMS2 VAT1 SRSF2 AATF SEC61B TOMM70 SETDB1 MCM3AP DNAJC7 TRIM24 NMT2 DDX6 HINT1 CCNH MRPL11 DRC8 KAT6B SUZ12 KIF20A ITGB1 RPL12 MSH2 ALG13 IMPACT BAZ2A ABCE1 WDR33 RPL22 ITGA6 CDCA8 CAT SPR SNRNP40 NUCLEOLIN CNN3 ZFHX2 EEF1B2 DHX15 NT5DC2 LRRC59 USP48 MCM3 RPL28 ATRX FASN POLR2B CSDE1 TIMM44 EIF2B4 COPB1 CTBP2 GSE1 TCEA1 ZMIZ2 ACTR3 MRPS33 TSR1 CGGBP1 ARHGDIA CCDC88B CHMP1A CLPB RPS16 KARS1 FAM76B NOL7 HNRNPUL2 SLC25A3 LMNB2 DDX3X GSTA4 DNAJC17 KRT14 ZMYM4 NOP10 MTDH CNOT7 TCP1 TOP1 PWP2 BAZ1B TNPO3 PRPF38B ACTBL2 MTREX SERBP1 IMPDH2 AMT TMX2 MARF1 NXF1 DHRS1 NANOG NOC2L PES1 GDI2 ARPC1B MACROH2A1 ARID5B APEX1 HAGH IRF2BPL RPL6 SDHA PPP2R1B HSPA14 RBM7 NPM1 MRPL18 POLD1 PRMT3 BRIX1 RPP40 SLC25A1 RPL13A WDR74 SNRPA MRPL37 SNRNP70 PPP1CB CBFA2T2 KDM5B MYH9 MAP4K4 CNOT9 PSMD1 HSP90AA1 RARS1 CWF19L1 HADHA SUPT5H HEATR3 RTF1 MAP4 WDR18 SLC3A2 HK2 PUM3 ZFHX3 GATAD2B EEF2 IK MCMBP POLR2E APOO RPA1 SCAF8 MRPL43 KDM3B YY1 HAT1 EDC4 RBFOX2 UQCRC1 SRBD1 SF3B1 AGO2 EXOSC6 POLR1G SRC CSNK2A1 CLIC1 RBM3 MAPK1 ABCF3 TAF15 YTHDF2 CAND1 EFTUD2 PARK7 LMAN1 SOX2 UBTF AQR KIF5B GLI2 GTPBP4 ZSWIM1 HSPA9 NUP93 BOD1L1 VDAC2 NOP53 DHX30 IARS1 ARID1A MDH2 RBMS2 RACGAP1 TFIP11 FAR1 PRRC2C MTA2 GTF3C3 MOV10 GAR1 HNRNPA0 SMC3 BUB3 HSPA8 GBX2 NOP16 DEK KHSRP RPL18A PIAS2 SIN3A HNRNPR RFC2 WDTC1 ACLY RPL23 RANBP1 HEATR1 SRSF5 ERAL1 RCOR2 TIMM17B NUP107 SPTBN1 MED22 GNAI2 PDCD11 RBM15 WDR5 POLDIP3 ACTR1A RPS19 DRG2 TARDBP HSP90B1 RPL8 POLR1C XAB2 RXRA PPM1B NR0B1 RAB9A ZC3H11A TAGLN3 EPB41L4A HSPA1A CAPZB INCENP MED17 BCOR MGA RIF1 HNRNPA2B1 MAGED1 ZNF687 RAVER1 KPNA2 ADSS2 YBX3 RACK1 RPL19 PHGDH RUVBL2 SYNCRIP ISY1 HNRNPDL FBRSL1 MCM5 EIF3H FIP1L1 HDAC3 LUC7L TCEA3 IDH1 ALDH18A1 ZBTB11 ELAVL1 DNTTIP2 ATP5F1A DHRS7B USP14 KDM1A MTX1 MAP2K6 PRPF40A MRPS23 RBBP7 MIF DNM1L LUC7L2 TPR SNX2 TSLIG3A MRTO4 MSH6 RPS11 BMS1 KRR1 MRPS34 LARP7 ZNF512 AKAP8L ZMYM5 CXXC5 RPS17 PPAN SENP3 IGF2BP3 LLGL2 CAPZA2 LRRC40 KLHDC4 RBM25 CIT ZNF296 TCF20 PFN1 SRRM2 BEND3 AGPS UBB HSD17B12 RHOT2 PPIL1 ELAC2 POU2F1 ELAVL2 PRDX6 USP9X SART3 OPA1 WDR12 PAFAH1B3 ZC3H14 RSRC2 GNL3 RPL13 BRD2 HDLBP RBM26 MTAP RPS19BP1 MRPL27 SLC25A5 KIF20B FXR2 DIDO1 HELB GINS1 PSMD13 POLA1 PDLIM1 PABPC1 XRN2 ALDOA UGDH PABPN1 PSRC1 DNAJC2 CPSF6 WDR46 ADGRL2 XRCC5 HNRNPK DROSHA COPA ARMC10 SRRT RPS15 ATP6V1E1 ILF3 SMC1A ZCCHC10 GOT2 NUDT21 NOP2 PUM2 INTS1 SNRPG ATP5F1B SREK1 ZFP42 PHF3 RPL5 ASNS ATP1A1 PSMD3 RPL10 DHX37 NOP14 DNAJB6 SRP68 KIF22 FBL FEN1 CPSF4 DDX51 AK2 ACSL4 NACC1 SH3GL1 TOP2A SMARCC1 LIG1 RPS23 MDN1 FARSA CNOT2 PMM1 NOC4L PSMA1 GAPDH TUFM CHMP4B ALYREF CENPV DNMT3L MCCC1 GNL1 YWHAB PPAT CHCHD3 N4BP1 IMPA2 CSE1L MAD1L1 EIF3E PRPF38A HNRNPUL1 RPP25 MTHFD1L PIAS4 PTBP3 SNRNP200 FH WDR43 VPS35 EIF3B SURF2 RPL36A DDX52 BZW2 OGT HSD17B4 PPIA PSMC1 CSRP1 NUDT16L1 DDX10 UTP11 CLASP1 UTP18 POLRMT CAPRIN1 GLUD1 DDOST POGZ IMMT SRP54 CCT2 RPS18 ESF1 H1-3 ZMYND8 DCAF13 RBM39 RBPMS DSP EIF4G2 SMARCA5 DDX27 CUL4B INTS4 BNC2 ALDH2 CHEK1 DLD NCBP1 SDHB PNMA5 ORC3 ACIN1 CBX3 GLYR1 BAX SBNO2 HNRNPM HCFC1 ACO2 ZC2HC1A HNRNPC COX6C MRPL14 CHCHD2 RAB5C SMG1 LDHA MTHFD1 ACSF2 ECHDC2 PAICS LAS1L RPL10L SRSF7 MRPL21 SUMO2 ARPC4 RAN CPSF3 RNH1 PKM WRNIP1 CYFIP1 PRPF31 YARS1 PEX13 GMPS DDX54 ZNF276 SEC31A RPS27L TJP2 EIF3G CTU2 JMJD1C AJUBA ERCC1 PA2G4 SRSF4 SLC25A13 SMARCA4 DRG1 EIF4B SNRPF SLX9 UTP20 DDX50 PRPF4 TET2 TMCO1 KAT7 ENO1 PLRG1 DDX20 APOOL PNN AP2A1 IRF2BP1 DLAT TIAL1 EHD1 EEF1A1 CS PGD KATNAL2 XPO5 SNRPD3 UBA1 STMN1 ZC3H4 SMCHD1 RPN1 MRPS2 NUP43 CTH CCT6A TRIM71 TBX3 CELF1 SMNDC1 MT-ATP8 DHX8 NOL11 L1TD1 STOML2 SF3A3 TIMM50 KIF2C ELP3 CKAP5 SRM PSMB6 DHX9 NUMA1 DNAJC9 EIF3C RBM27 IDH2 CCDC86 NUDCD2 PPIL2 RPS24 H1-1 HSPB1 IGF2BP1 MRPS7 NCAPD3 CDKN2AIP SCAF11 FIZ1 MRPL16 PTCD3 PPP2R1A MAVS SEC63 FUS PUS1 LRPPRC SCAMP3 HNRNPLL SMU1 DHX35 CENPA MRPS5 ATAD3A ARIH1 PHB2 ACP6 ZNF516 CKB FUBP3 SLTM AFG2A TXLNA SF3A1 RPS9 DNAJC21 MSTO1 KHDRBS1 XPO1 STAT3 TRPS1 EIF3F ACP1 POM121 CWC15 HADHB PFDN1 MTA1 ARID2 TXNL1 SBDS MED18 SMC4 EMC8 NFATC2IP URB1 TUBA1C TUBB2B RCC2 MCM10 YTHDF3 ZIC2 VRK1 CRNKL1 GPD2 LIN28A DAZAP1 TNPO1 RPS8 RBM14 HNRNPA1 HNRNPH1 EIF3D RCC1 NAP1L1 HELLS ALPK2 UNG NMD3 PRPF19 ABT1 YWHAQ ORC1 DDX21 TFCP2L1 RBM10 UQCRC2 LASP1 CDC73 MAU2 MAPRE1 GATAD2A MRPS28 HDAC6 SNRPB UBP1 TPI1 ATN1 CCNB1 CWC25 HSPE1 LIMA1 HIRIP3 RBMS3 DCP1A GNL3L AKAP8 TOP3A RBM8A TCERG1 DPPA2 RPL22L1 MYBBP1A JUP RPS28 SALL3 TRAP1 FAU PSMC5 U2SURP PDHA1 NANS ITPK1 SARNP RPLP0 BRD4 SNRPA1 NGDN EXOSC10 TRIP12 EIF5A2 SMG6 GTF2E1 MTCH2 MTF2 HNRNPH3 ABCF1 WDR36 CTBP1 GNL2 TBL3 BCAM CYC1 TRIM33 LARP4 FKBP1A GCN1 MLF2 DDX5 NUP153 CLTC NVL U2AF1 NUP205 MCM2 EIF2A NCOR2 HIC2 EZR NME1 VCL SMAD3 MYO1E HNRNPU RERE SRPK1 DHX29 NSUN5 NUP160 PNKD AGK FMR1 UBAP2L NUFIP2 AIP ATP5F1C TOMM34 H3-3A ILKAP RBBP6 ACAA2 AK4 LYAR CUL5 MYEF2 PLAA YTHDC1 SF1 MCCC2 POLR1E SRSF1 CCT5 SEPHS1 NEMF EIF2S1 AHDC1 MRPL2 NSUN2 NACA PHB1 ARCN1 NOP56 UFD1 RBM28 MRPS15 ETV6 PDS5B SF3B3
Column: mmc2.xlsx-B_ChIP-MS-Unnamed_2

Genes (2202): GRB2 SON DNTTIP2 BAX EIF5 DNAJA2 CENPT FMR1 PPM1G VCAN NOMO1 NCAPD3 FBXO3 KIF2C RRBP1 PSME3IP1 EXOC4 CEP97 GPS1 TUBB RBM28 RAB10 GTF3C1 TAF1 POLA2 RESF1 GTF3C4 UTP18 ZMYM3 SF3B3 BOD1L1 CUL3 ENGASE TBL1XR1 RBM33 RPS28 SIX5 ABCF1 IMPACT KAT8 PLK1 NCOA5 SAFB2 EZR LUC7L3 ASPH RIC8A RAC3 DIDO1 PRKAB1 ILF2 IPO4 ZSWIM1 TPX2 SH3GL1 MED22 KMT2B TUT4 CYRIB SMARCB1 MCM5 PKN2 PSMD2 TRERF1 NACC2 DDX6 CSNK2A1 SMG9 NAA50 DDX3X PABPN1 ELOB EIF3C ULK1 AKAP8 DDX47 HK2 NUP85 EIF4ENIF1 UBAP2L CTU2 C1orf35 CCS MLF2 TOP2A SMC6 SETDB1 SART3 ZNF654 TSSC4 BRD3 PNKP PPIH CUL4B TLK1 RTF1 UCHL1 DCTN5 SCAF11 CRK MDH2 NOLC1 DYNLL2 PSMA1 CWF19L2 EIF3L ZNF593 RNF20 LUZP1 ZBTB7A CHD2 HNRNPAB IRF2BP2 NFRKB GLDC IARS2 SNRPE SMG5 PPIE TBX3 CNN3 L3MBTL2 XRN2 UBE2D3 SFSWAP ACTR2 HSPD1 CRLF3 MED25 RBMXL2 HADH RPS24 AIP CHAMP1 MYL6 CDC42 HLTF HELZ PCBP1 SRSF10 OGDHL TSLIG3A PGK1 PCNT PLRG1 RPL7 KIF20A RNMT DNA2 SNRNP35 SRRM2 DROSHA SPDL1 PAK1IP1 UBE2L3 PRRC2B ABCF2 BAZ1B CTPS1 CCT5 TUBA4A EIF2A LIMA1 ETFB TSC22D1 FXR1 EEF2 SLU7 SMCHD1 TNS3 VARS1 PYGB RPS17 SLC7A6OS YBX3 FASN RCL1 NARS1 N4BP1 UBE2N RPF1 RPN1 KIN SHPRH CXXC5 PAWR PLEKHH1 MBD5 OTUB1 PHAX NR3C1 CNTRL INCENP UACA TJP2 ZZZ3 EIF4G2 AIMP2 NUP160 EIF3E CAMSAP3 ARMC6 ARL6IP6 RB1 TTF1 CPSF7 MCM10 DMAP1 RPS5 RPAP1 EP400 H4C14 MORC3 SSU72 KNTC1 LDHA STIP1 MYL12B ODF2 SART1 CCDC9 TLK2 IGF2BP1 DHX36 PURA H1-4 VPS33B DDX18 RSL24D1 ING2 NUP62CL PUF60 MCM2 ZNF496 HMMR ZMYND8 SP2 YY1 EIF4A3 CECR2 FUBP1 PHB2 HSPA14 CPEB4 CDK9 GINS4 PSMC2 PPP1R8 HERC4 CBX5 FN1 ORC4 STAU1 TOMM20 TEAD1 PAK2 TIPIN ARIH1 THUMPD1 PUM1 COPB2 CDK5RAP3 ATXN2L DST DDX39A DBI ELF3 TOMM34 BBS9 CHMP2B JARID2 HAUS3 MCFD2 CSNK1E HYOU1 UBE3A LMNB1 NUDT21 KDM6A ZNG1A NR2C2 ERF IPO7 MTHFD1L LYPLA1 ATIC ACTB RANBP1 NUDC CDK7 SUZ12 PPIA SRRM1 ZBTB14 RFC2 PRMT1 NUP205 TRIM27 CSPP1 ZC3HAV1 KIF22 CTR9 COPG1 CPSF3 ARID1B POLR1A RPS21 RAN ARCN1 CDK12 CPSF2 CETN1 CTBP2 CPSF1 CNOT2 HSPA8 YME1L1 SCRIB RPL10A DPM1 HDAC1 MTHFD1 TPM4 PPP1CB SEC13 TNPO2 XPOT PRPF8 AKAP12 EIF4A1 SUPT6H EXOSC5 NME2 PPIL2 CCNH LIG1 ZBTB43 UHRF1 IDE NUP58 PARG ELAVL1 SRP14 ZNF710 EBF4 UBXN1 SETD2 TUBA1B CS VRK1 USP48 SCN2A WRNIP1 MOCS3 DDX56 ANXA1 TRAIP TBL2 TFRC HSP90B1 FBL FKBP1A IRF2BPL NFKB2 CCDC88A ANXA7 HMGCS1 RXRA ARF4 DHX9 PICALM ANLN RBM3 ARGLU1 NMD3 CEP192 MAPRE1 USP4 DTX2 CHMP5 SOD1 UBE4B CWC15 PHF3 TGS1 SMC3 CFAP20 CCDC88C STXBP2 FGA NPM3 CLASP2 CFL1 HCFC1 PSMD3 PKM PRMT6 ECI1 RRAGD VCPIP1 VAPA NCBP2 FKBP4 PSMD1 TUBB4B ETV1 TET1 C2CD3 LAMC1 CDC37 RECQL ARID2 ZMYM4 ZC3H13 SUB1 SNX3 FKBP6 UTF1 CKB AARSD1 QRICH1 RNF216 SPC24 DUT LACTB2 TEAD4 MOB1A PPP2R5D HORMAD1 MTPN PDCD7 AGFG1 CSNK1D USP15 RSRC2 NUP54 CWC25 LRRCC1 UPF2 CWC22 HMG20A MKI67 ARF5 HINT1 PSMB5 SAP130 ZBTB45 SRRT ATN1 MAD2L1 RPS16 YWHAE EPRS1 DDX11 ACTR8 PMPCA CLIC4 HNRNPK NUP155 NCOA6 YWHAZ USP39 SMG1 TRIM6 SF3A2 H1-6 SHC1 SUMO1 ZBTB11 SMU1 DDX20 PRP4K MLLT10 PAF1 UBB GSTM1 HNRNPA2B1 EIF6 KNOP1 TGM1 SRC OTUD6B RPL22L1 ARPC1B AFDN MSANTD4 ABCE1 SMC1A PUS7 UTP23 GTF2F1 GSE1 SLC12A7 HDAC3 RTEL1 NMT1 SNX1 CDV3 RANBP3 VBP1 PDAP1 CEP55 MIB1 ACLY CHD8 NAT10 BHMT2 EIF3G SYMPK DDX5 PUM3 ATP6V1B2 PSMD7 RPS26 RRP1B NR0B1 MELK POLD1 SHMT2 TLE4 XRN1 GALK1 FAM76B DDX42 RBM15 TDP2 WDR18 MIA2 YWHAH ZEB1 GTPBP1 ELP2 LSM14B SGSM2 CPNE3 ZRANB3 COPS7A RHBDD1 PRDX1 EIF2B5 VAC14 KDM4A PPP2CB TAF3 BYSL PLEKHA7 TANC1 DCP1A SBNO1 ARL2 ESS2 EXOC8 TOX3 CNOT1 TJAP1 RING1 CDC27 RRP15 TSG101 UPP1 PREB ZNF598 ATRX SAMD1 RAB14 RPL11 TUBB2A EDF1 SMC2 ARHGAP5 ANP32E TAF15 ATP5F1A SLC16A1 SSRP1 GPBP1 YEATS2 RPL26 TALDO1 ARHGAP17 DPPA4 SUMO3 NDC80 TEX10 PTBP3 NFX1 PSAT1 TLN1 LUC7L2 RSBN1 RAD9A SLC25A13 EHD4 HSPA4 H2AC12 MATR3 ARID1A NSMCE4A YBX1 ETV6 CEP85 CYTH2 PDHX KPNA1 MRTO4 RBPJ STMN1 PUM2 YLPM1 POGZ NASP MAP4K5 PSMA7 BUB1B ST13 SF3A3 CUX1 CLINT1 RAB6A ATAD2 MMS22L TRIM21 IDH1 TDRD3 SETX OSTF1 NUP214 FYN RAB18 OGT KIAA1217 MBD6 TDRD12 CCDC112 SRM WAPL CCT8 SKIC3 CTNNB1 DBNL ENY2 OTULIN RBM45 GOLGA3 RSF1 SRPK1 RPS4Y2 UBTF CLOCK RNF138 ING5 EDC3 ACSL3 SALL2 PSMD9 TRIM25 LIN54 TBL3 ATP13A1 POLD3 PSMA4 HDGF PDS5B CAP1 POLR1G CAPRIN1 DEPTOR MTA2 GTF2IRD1 SALL4 ZMIZ1 G3BP1 HES1 RRP9 MGA NOVA2 MIER1 RIPK1 PBX2 DNMT3L TECR KNL1 TIA1 AKR7A2 ARFGAP2 QDPR PPP4C CLASRP POLA1 INTS13 RCC2 SEC61B GATAD2A CAPZA1 FHL3 SNRNP40 RBM12 BAG1 RARS1 SRSF3 PKP1 ZMYM2 ECT2 PBK AHNAK MAD2L1BP CKS1B CCDC18 PIN1 SF3B5 H2BC14 HAUS5 LRRC59 POLR1C HMG20B CUL2 OGA TCF7L1 HNRNPLL BRCA1 RNF214 WDR36 SMARCC1 TECPR1 IDH2 BCL7C GCN1 PIN4 RAD50 TBC1D31 RBBP7 CACYBP PEBP1 MAPK3 PSMC5 SLC2A3 CCNK PSME4 SYNCRIP SUPT16H DCAF13 HNRNPUL1 BRMS1 LRRC47 TWF2 ATP6V1E1 KRT71 AARS1 YWHAQ MAP4 MAFG CCNL2 PCK2 DYNC1H1 TOE1 RBPMS2 CALR CHEK1 ALDOA RPS14 JADE1 SEPHS1 RECQL5 TFEB PFDN4 UCHL3 NUP210 MEMO1 ANP32A LIN28A CDK1 COBL POLDIP2 ESD RPL38 BOLA2 U2SURP FARSA MTAP ZNF518A CYP51A1 TACC3 DAZL TUBB6 FGF13 TPR XRCC1 MTDH PYM1 VASP RNPS1 EIF3I ZMIZ2 GATD1 MEF2D PRCC MOV10 SMARCD1 LYAR ANXA3 RBBP4 GTF2B UBXN7 NUP88 NUFIP2 ARL6IP4 ACACA MSN MYEF2 ZNF106 HAUS7 LRPPRC CDK2 KPNA6 APEX1 PABPC4 ZC3H18 PHB1 DUS3L GSTP1 TXNDC9 DCTN1 DARS1 FHL1 IK LAMB2 SGPL1 TP53 TAOK2 PCGF6 PPP4R3A MAD1L1 LMAN1 RPRD2 SNRPB RBM25 RBPMS KIFC1 STOML2 MTA1 DNAJA4 U2AF2 RNGTT SSX2IP CHAF1B LARP4 MTBP ZMAT2 RPA1 MYBBP1A ZSWIM3 TRIM71 CDX1 EIF3B NPM1 SATB2 DLAT WDFY1 NUCLEOLIN DRC4 PCM1 CEP120 EIF3K NUDT16L1 GSPT1 IQGAP1 DPY30 GPATCH8 RANBP2 SOX13 PPP2R2A NLE1 CTSD ZNF516 APOA1 RBM17 RPS27 PCBP2 RNF2 TLE5 WAC CEP57L1 METTL16 PURB SEC23B PRPF19 NCOA1 WDR82 RPL4 RNH1 H2AZ2 CTTN CCT7 WRAP73 NELFA MED31 PI4KA NUP98 TAF1A PIAS3 EPPK1 ZC3H4 TNPO1 NSFL1C EMSY SUCLG2 CXXC1 POLE PLEKHF2 ANP32B RFC5 EEF1D SF3A1 ETV3 VPS16 GET3 SUN1 CUL1 NUDT4 SNRNP200 UTP3 DNAJC9 EIF4G1 ATP5PB DNAJC3 SMG7 NR5A2 LARS1 PCF11 DSP HDAC2 MACROH2A1 ATXN3 YTHDF2 PTMA PBRM1 RAE1 NDE1 CHORDC1 HMGB2 USP5 ZFR ACBD3 POP1 DRG2 RAD18 KIF1C ITPA HSPA9 CBX1 SALL1 CEP20 RPS11 LRRC8D PRPF4 RPL28 CIAPIN1 SMNDC1 COPS4 CDC5L KIF11 RANGAP1 PIAS2 NEFL LRRFIP2 TTC27 CSTF1 SBNO2 VCL RFC1 PSME3 BZW2 EEF1B2 GON4L GNL3 GTF2I WDR90 METAP1 DYNLL1 KTN1 TRMT2A ELAVL2 KMT5A MAPK1 SRBD1 NANOG SF3B4 XTBD1 ARID3A PPP2R1A SNRPB2 NOP2 ACADM RCOR2 MKRN2 CCDC6 HNRNPU PIK3C2A RTCA BAG5 NPAT MTA3 ETF1 BAHCC1 ZCCHC8 VIM SMARCA5 TOPBP1 G3BP2 CCP110 GALNT2 MSH6 PHIP IGF2BP3 HELLS H1-1 SLTM STUB1 TIAL1 EIF5A TRIP13 EED NUDCD2 TNRC18 DNAJB6 HIRIP3 MRPS23 ZNF638 CBX3 NINL HEXIM1 RAD23B LSM14A TAF6 NVL ORC1 RRP12 DYNC1LI1 AP2A1 SS18 TLE3 MACROH2A2 CASC3 POM121 TRIM24 ASNS BRCA2 PSMA3 API5 KPNA3 PFDN2 RPS9 MPHOSPH8 SRSF7 ZFAND6 HAUS6 POLR2H IARS1 NSD1 CAND2 YWHAG MACF1 KDM5A CDC42BPB POC1A ZNF512 MCM6 PGAM5 POLR2B SPTAN1 CSRP1 HMGN1 SH3GLB2 CELF1 SMG8 GTF2H3 P4HB PRPF6 ELL3 CCDC22 H1-3 NACC1 JAKMIP1 SETD1A ZSWIM4 PCID2 CD2BP2 XPO1 PRPF18 PPARD SMARCAD1 DHX30 BPTF XPO5 ADSS2 CEBPB ANXA2 RAB2A NOSIP GCFC2 AKAP8L KIF2A HSPBP1 SEC14L1 FSCN1 TADA3 PHF12 SKIC8 TRA2A MCCC1 ARMC8 AJUBA BAG4 SUDS3 AHCTF1 RBM6 CBX7 PATZ1 GLRX3 POLR2E PPAT JUP OFD1 ENO1 RACK1 RRP1 CHCHD3 EMD NOP14 RAB7A RRM1 KLHL9 SMC4 HNRNPH1 BRD8 UPF1 RPS8 SMPD4 ADNP2 CEP162 BBS4 PPID MCM4 BRD2 UPF3B NUDCD1 MORC1 MED12 S100A14 FAM50A POLB TONSL CEP57 TEX9 CSRP2 PARN GIPC1 TAF7 MCRS1 ADH5 HNRNPR STN1 FRY BMS1 NUP133 RBM14 HNRNPA3 AK2 POLR2G PRIM2 REXO2 ERCC6L HAP1 PDCD6IP DHX38 TPM1 CHERP DHX37 ARHGEF1 KDM2A RACGAP1 CTC1 SNW1 GDI1 RAD51 REST EIF4B CTDSPL2 POLR2A EFTUD2 EXOSC9 TGM3 RBM22 CREBBP USP14 ELL ALG13 ZNF518B SPATS2 SMS RRP7A SAE1 ATF7 CUL5 LAP3 DSCC1 NAP1L4 TUBA1C FLOT2 NPLOC4 GSTA4 MAPK9 CPSF6 TFAP4 EIF3A CHD7 MCMBP MPG NCOR1 DENR U2AF1 ARID3B RAD54L2 PDLIM7 FARSB NUMA1 ZMYM6 UBAP2 PPIL1 ARHGEF2 CEP135 NUP188 MBD3 UNG RUVBL1 SKA3 SUGP1 USP11 SNRPA1 GDI2 DNMT1 EML4 CHD4 HAUS1 SNX18 RIF1 TGIF2 PCNP DTYMK KHDRBS1 ARPC2 CYB5A LSG1 MORF4L1 COPG2 PSMB4 ZNF296 KDM1A ABCF3 DDX43 ACTG2 KRT73 PRDX2 PPWD1 SRP72 TRIM29 RPL5 PMM1 KDM5C PA2G4 BCOR CTCF HNRNPD CTNNA1 CSDE1 TNKS FLNB PCNA BAZ2B EPC2 PDS5A MSH2 EXOSC1 EZH2 USP10 SUGT1 TPI1 RPL10 ZBTB34 ELAC2 ATP6V1C1 PTBP1 ELOA SOX2 MPHOSPH10 RPL31 HDLBP TXN ZFHX3 EIF2S1 NFXL1 UBE2S TCERG1 PRRC2A RPP25 CETN3 GRTP1 GFPT2 IMPDH2 YTHDF3 TOP1 UTP6 ASS1 GNB1 PHF6 ARPC3 SENP3 SCML2 SPIN1 FAM81A CARM1 UTP4 ISY1 HSPH1 BRD1 KARS1 CNOT10 KAT6B MAGED1 ADNP IQCB1 GTF3C5 UNC45A EIF1AX BRD9 KMT2C LMNB2 MCM3AP CEP295 PLEC THRAP3 VCP MTCH2 DBR1 SGTA KAT7 KLF2 CEP95 DDX17 CHEK2 HSPBAP1 FAM120A PSMC3IP RBCK1 RABEP2 TET2 SOHLH2 PRPF3 ANAPC4 NCAPG DNM2 NKAPL NEDD1 MRE11 SF1 ATXN10 DIS3 ZFP42 RNASEH2B NUP42 CDK11B LMNA COPB1 HNRNPA1 PRPF38A RPL19 NCBP1 PRPF31 ACTN1 CCT3 RBM5 H3-3A PPIG POU5F1 QKI EIF3H ESRP2 PDCD5 DNM1L DOT1L MEPCE PSMD13 GSTM3 SBDS MEAF6 PFDN5 PRDM2 TFE3 PDZD11 PARVB RBM7 DDX19A GTPBP4 HSPB1 SNRPD1 CAND1 ARHGDIA ATP6V1A COMMD4 RBMXL1 TFIP11 FUBP3 AP3B1 NAPA FEN1 CANX EIF2B4 CDKN2AIP DHX16 TMPO PIBF1 TUBGCP2 CCAR1 GPX4 CCDC43 NEDD8 CDCA2 CCDC88B NCOA3 PHF14 RYBP ATAD3A ARID5B PSIP1 AK4 STAG1 HIC2 KIF15 MYH9 TRIM33 URB1 SEC24A TCF20 TERF1 ZNHIT6 ARG1 ACO2 RALY FKBP3 SCFD1 HADHA CIT STRAP WDTC1 RBMX2 DEF8 TBCB ZCCHC9 HMGA1 CFDP1 RPL35 CUL4A PAN3 DHX33 SERBP1 NSD2 HAUS8 ATP5MK DNAJB1 THAP4 DDX24 SMARCA4 MAGOH SP1 CBFB FOXP4 ARIH2 MSTO1 GIGYF2 BTF3 SNRPA PFAS LSM7 NSUN2 ZMYM1 PDLIM5 RNF34 ZWINT MTF2 LARP1 DSTN CCDC47 DNAJC8 ZBTB10 PSMD5 FBRSL1 VPS35 ERCC2 UBP1 LBR MAP2K6 GINS2 INTS12 NSF TTLL5 CCNA2 RLF TAF6L FKBP8 BRD4 IMPA1 PSMG1 MYNN LDHB KAT2A SND1 DHX29 DDB1 ALKBH2 KDM5B ATF7IP PPM1A CDC73 KIF4A CHURC1 CCNT1 RMI1 ADSL NEDD4 NR6A1 USP9X MSANTD2 TRIM8 YARS1 MAP2K1 PFN1 MARCKS FTO MRPS2 NONO MPHOSPH6 SNF8 C1QBP KDM4B LONP1 LUC7L MARF1 AP2B1 TAF2 RAB4B DDX49 LANCL1 DPF2 CHD6 PHGDH WDR33 HKDC1 SURF6 FOXJ3 MYH10 TOP3A ATF1 RXRB SMARCE1 TCEA1 TTK TXNL1 RPLP0 RPL10L RPS10 CTBP1 CCAR2 BCAS2 NDUFV2 EIF2S2 KHSRP CTNNBL1 HAUS2 NEIL1 CEP290 STAT3 TPM3 KDM3B SPOP CDK13 NIFK ZC3H8 PMS1 MRPL39 CELF5 HNRNPM RBMS2 NHERF1 PABPC1 SEH1L SRSF9 AHDC1 BUD23 TCF4 KIF5B MLEC ANKRD11 GAPDH DHX8 NUP43 RPUSD2 SLC25A5 CWC27 CEP164 PRKCI EBNA1BP2 ATP6V1G1 CCHCR1 AGO2 NCAPD2 KDM6B SMARCD2 RPL12 KDM4C AAAS TARDBP BAG3 ELP1 IFT74 NUP62 SLK CNDP2 PRIM1 ZFHX2 PGAM1 EEF1G EYA3 PTPN6 PAPOLG TCP1 TAGLN2 SET ASXL2 RPL13A ZC3HC1 TRAP1 PAXIP1 ALYREF FTSJ3 RPL32 UTP14A THOC1 ACTN4 SF3B1 GCLM CAPZB SWAP70 CARS1 CCDC57 RSL1D1 SSB TSR1 SFPQ PDHA1 USP7 ACP1 H2AC16 FRG1 ZNF292 RPL27 NCAPH PRDX6 ERH SPTLC1 GPD2 MNMIP1 ARPC5L SMARCC2 RPL39 NUP37 BAZ2A BCORL1 SKP1 CMPK1 EDC4 HNRNPDL ZIC3 CDC16 GLUD1 KLF4 SNX27 TFCP2L1 PPP1CA TCF7L2 TBL1X CCDC61 GINS1 BRD7 YAP1 LSM12 RNASEH1 PSMA6 MAX PRKAA2 TRMT112 COPZ1 CSNK1A1 SWI5 PNMA5 GATAD2B CENPF AHSA1 RRM2 SP3 PPM1M KHNYN NUP50 RNF25 ACIN1 KIF23 KDM3A HSPA5 TNRC6B GOT2 MDC1 ZNF532 SEC22B SNU13 FBXO5 PAICS ATP5F1D PRR12 EIF3D RPS3 PSMD11 RBFOX2 ADPRH COPA NAP1L1 TRIML2 PRRC2C HDGFL2 CDH1 CCDC85C FKBP5 CAPN1 RAB9A NOP53 METAP2 XRCC5 MCM3 SIRT1 PSMC1 SYF2 DDX23 CNOT9 YWHAB RPL13 DDX46 TSLIG3B LIN37 NCOR2 GRSF1 QSER1 ACAA2 EML2 RUVBL2 UBA1 RNF14 KPNB1 SRSF2 MAT2A ZC3H14 RPL18 NOP58 HAUS4 DNAJC7 SEC31A MED24 EHMT2 PRPF40A KPNA2 CYFIP1 SKIC2 ARID4A RNF40 ATXN2 YJU2B DKC1 WDHD1 NIT2 CBLL1 HNRNPL IQGAP3 TUBB3 ZFP57 SUGP2 GNL2 ESRRB BTAF1 LCA5 PDCD11 KAT5 PPP2R5C NELFCD SGO2 SENP1 ACTL6A PRKAR1A CC2D1B SYK POLR2D TCOF1 PAXBP1 PSPC1 DDX55 BCLAF1 KIF20B DDX3Y FIGNL1 EEF1A1 PML CKAP4 ESF1 TPT1 ATP5F1B NUP93 CENPQ PARP10 CCDC50 RAVER1 PSMD12 AIMP1 XRCC6 RBM19 DEK SMARCAL1 ILF3 SPTBN1 DPPA2 SRSF5 HSP90AA1 PELP1 SF3B6 NAE1 SNRPD3 DUS1L NUP153 EP300 RPRD1B MCM7 POR WDR1 ALB ANKRD26 VPS29 ING3 ERCC4 CKAP5 SGF29 MDN1 NUP35 ORC2 HIPK1 RPF2 KPNA4 RBBP6 CCT4 GART URI1 OLA1 ASCC3 USP37 CDC23 DR1 RPS6KA1 PPIL4 RBM26 GLYR1 RFC3 TTLL12 HSD17B4 PPFIA1 SRSF1 RCC1 AHCY TRPS1 RFC4 WDR5 NUP107 HNRNPF MORF4L2 RBM8A HSP90AB1 SMG6 NXF1 L1TD1 IMMT PTPN2 YEATS4 PAK4 FANCI JMJD1C NAA15 TFAP2C A2M EXOSC6 GLI2 TRMT1L PDLIM1 SALL3 DCAF1 DNAJA1 CLTC RPA2 TAF1B LLPH TBCA ZNF18 TKT CSNK2B TJP1 CTNND1 NOL9 TXLNA XAB2 SPIC PUS1 COPRS DDRGK1 AQR CCT2 NUDCD3 SNRPF SPICE1 CAD ING4 POLDIP3 ACTR3 DDX1 AP2M1 ZNF148 DHX15 LAS1L SAP30BP TCF12 GLE1 CENPE SRSF4 FAF1 GLI3 LIG3 HNRNPC INTS4 RPL14 ZC3H11A PTPN23 TTC28 TRIP12 PRPF38B EHD1 RBM10 RBM27 ARNT TLE1 TRMT1 CSTF2T DDX21 TRIM28 CCT6A TATDN2 IGF2BP2 TMA16 NPEPL1 NEB JUND SRFBP1 WBP11 CLIC1 POLR3G SREK1 RPS13 RPS20 RBM39 NELFE DAZAP1 PARP1 CSE1L TIMELESS KRI1 SESN1 NDC1 FXR2 H1-5 TNPO3 UTP20 FUS PDHB S100PBP NPEPPS EXO1 NCK1 THAP12 RAD21 HOOK1 IGBP1 KDSR RPL8 CDC20 GTF2E1 YKT6 KANSL3 ZFPM1 FBXO38 AURKA PIAS4 MTHFD2 GNAI2 NIPBL LRWD1 ALDH18A1 AIFM1 EIF4H DMRT1 CENPV SPAG7 HNRNPA0 PRDM14 TRA2B ARFIP1 SMC5 EWSR1 SRSF11 VPS36 RPS19 CCNB1 FANCM CALM1 PPP1R12A RPS27L BCL3 HNRNPH3 ZRANB2 RRS1 TRRAP RPS15A LARP7 PARK7 ZDBF2 SAFB PES1 UBE2M NUSAP1 TBX21 CHD1 CCDC124 DYNC1I2 STRBP MEN1 HSPA1A SCAF1 SNX12 MIA3 PQBP1 RPS19BP1 HNRNPUL2 ACYP1 IPO5 SARNP VPS4B HAT1 CCDC160 POLD2 LCMT1 CDK2AP1 LLGL2 XIAP TCEA3 PSMC3 RPL22 GTF3C2 CEBPZ CAT PPP1R21 BZW1 PDIA3 BOP1 TK1 SF3B2 JDP2 TFAP2A UQCRC2 MTREX VPS26A CEP72 TOMM70 WDR46 MARK2 VPS72 LASP1 BEND3 CEP128 SRP19 HTATSF1 CRNKL1 LIMK2 CCDC138 PRMT3 PNN PTBP2 TCF7 SIN3A MYBL2 NSRP1 BRIP1 NOP56 RREB1 EPS8 NCOA2 BAP1 UBE2K SNRPD2 GMPS SNRNP70 PGD CSTF3 EHMT1 CDK5RAP2 KANSL1 DDX39B TCF3 FLNA OTUD4 TASOR DHFR CENPC CGGBP1 CWF19L1 QTRT1 PPAN DRG1 CCDC14 KIT WDR76 PLAA FIP1L1 POU2F3 CCNB2 ZC3H7A NCKAP1 PALD1 GSDMA AP3M1 DDX27 SNRPC RAP1A RBM4B CALU TTC1 SDHA ESRRA RPS4X DGCR6 GTF3C3 RAB4A ACTBL2 NOL11 BUB3 RRP36 WIZ DCAF7 TIMM50 WTAP USO1 H1-2 PDCD6 ATP2A2 CBFA2T2 COIL ASH2L TMEM209 RDX MNAT1 ACADS EIF5B PHC1 HSPE1 SEC23A KIAA0753 TUBB2B RNF114 ZNF219 CPSF4 ATP1A1 UCHL5 DENND10 SUPT5H NACA LTA4H ZNF687 MCCC2 CCDC77 FDPS KDM1B KLF5 GPS2 SRSF6
Column: mmc2.xlsx-C_RIME-Unnamed_2

Paper: PMC5101186 (part 1 of 2)
